Gene lists read by software from the paper's tables and supplementary files (Rummagene). Names were converted to human gene symbols, whatever the organism studied; row order is not kept.

Genes (23): GAL3ST1, ITIH3, IZUMO1, GABARAP, RFC4, COL28A1, AFM, HSPA1B, PTPN11, APOA5, C2, KEAP1, NUDT21, FABP3, KLKB1, MRRF, CFB, PCDH8, HSPA1A, DDX39B, DCTN2, AIPL1, CSF3
Column: 41467_2025_Article_67135.nxml-Table_2-Protein_regulatory_network

Genes (25): PCDH8, KEAP1, ITIH3, KLKB1, COL28A1, MRRF, FABP3, RFC4, PTPN11, CFB, C2, HSPA1B, IZUMO1, APOA5, AFM, GABARAP, DDX39B, NUDT21, LRP4, AIPL1, GAL3ST1, CSTPP1, HSPA1A, CSF3, DCTN2
Column: 41467_2025_Article_67135.nxml-Table_3-Regulator; 41467_2025_67135_MOESM3_ESM.xlsx-Supplementary_Data_15-Supplementary_Data_15; 41467_2025_67135_MOESM3_ESM.xlsx-Supplementary_Data_16-Supplementary_Data_16; 41467_2025_67135_MOESM5_ESM.pdf-0-Regulator

Genes (173): IZUMO1, CCNYL1, PF4V1, HLA-DQA2, NSMCE2, CFHR1, APOC1, NR2C2AP, IER3, PSMB5, CFB, PPBP, LY6G6D, DNAI1, HOMER3, HP, MST1, CFH, OMG, JUN, SCGB1D2, C3orf18, CD163, SATB1, ATF6B, MYSM1, CPA2, DIPK1C, BRF1, MICA, APOE, LBP, TAC4, SHISA2, NRBF2, GAD1, BRD2, PDIA5, S100Z, BTG2, IFT20, DCUN1D2, ECE1, DPP6, AFM, COL28A1, ALDOC, CSF3, UBA7, TNXB, LAMA4, MRRF, PSMB9, TNFAIP1, ASGR1, SERPINA5, TRAF4, F13B, OTOR, C5orf46, EMID1, MYBPC3, ABO, SPAST, CFHR4, S100A9, F5, HLA-C, MYB, ZWINT, DDX39B, LY6G6C, CXCL5, ARFGAP1, FABP3, NUDT21, IL7R, AIPL1, ANXA11, SLC41A2, COLEC11, SERPINA10, GABARAP, PF4, IQCF3, MPIG6B, LRIG3, NECTIN2, OPTC, NMRAL1, METTL1, MST1R, FN1, HPGD, SERPING1, DES, MRPL52, DCTN2, TXNRD3, C1QC, CASQ1, NCR3, SERPINE2, KNG1, MICB, KLK6, MATN3, CPD, HSPA1B, ARL5A, RAB24, TRIB2, BAG6, VTN, C2, SERPINA6, CYTH4, GPX1, LILRB5, RELB, PHB2, APOC2, SDF2, ECM1, LPIN1, PFKFB4, FGB, RABL3, KLKB1, TOM1L2, CCNB1IP1, ITIH3, MESD, KLK14, APOA5, CXCL1, HPCAL1, BLOC1S3, BCHE, BICD1, RFC4, OTUB2, LGALS9, MCCD1, GJD2, DFFA, HERC4, LMAN2, RIC3, RAB6A, UTP6, CRTC3, THRB, HSPA1A, PPARA, GAL3ST1, ICA1, CSMD1, KEAP1, AGER, SIRT1, OBP2B, SSR1, HK1, HRG, THPO, PIPOX, ITIH1, PTK2B, PTPN11, TWF2, PCDH8, CPB2
Column: 41467_2025_67135_MOESM3_ESM.xlsx-Supplementary_Data_1-Unnamed_1; 41467_2025_67135_MOESM3_ESM.xlsx-Supplementary_Data_3-Unnamed_1; 41467_2025_67135_MOESM3_ESM.xlsx-Supplementary_Data_5-Unnamed_1

Genes (140): APOC1, LBP, MICB, NR2C2AP, DCUN1D2, MYBPC3, CFHR1, LY6G6C, HSPA1A, RAB6A, CFB, DCTN2, DDX39B, ZWINT, SDF2, BRD2, BTG2, BAG6, RIC3, MICA, PCDH8, JUN, F13B, FN1, IQCF3, MCCD1, ABO, ASGR1, LGALS9, PSMB9, AFM, CXCL5, SSR1, LRIG3, MESD, C5orf46, ATF6B, ARL5A, RELB, GABARAP, CCNB1IP1, COL28A1, METTL1, TXNRD3, LPIN1, PTK2B, C3orf18, IFT20, HOMER3, EMID1, DPP6, HERC4, HSPA1B, SERPING1, FABP3, SCGB1D2, AIPL1, MYB, IL7R, UTP6, PPBP, MATN3, APOE, TWF2, LY6G6D, UBA7, OTOR, HPCAL1, THRB, BLOC1S3, PSMB5, THPO, SATB1, SERPINE2, DIPK1C, NCR3, ARFGAP1, LAMA4, DES, CRTC3, GJD2, TOM1L2, PF4V1, CXCL1, TNFAIP1, C2, S100A9, RAB24, OMG, GAL3ST1, BICD1, ICA1, PPARA, BCHE, TRAF4, C1QC, PTPN11, SIRT1, HK1, MRPL52, SPAST, MRRF, S100Z, CFHR4, TRIB2, MPIG6B, ANXA11, MST1R, IER3, KNG1, NMRAL1, TNXB, VTN, HPGD, PF4, CPD, LMAN2, CPA2, PFKFB4, KLK6, CYTH4, CASQ1, BRF1, HLA-DQA2, PIPOX, KLKB1, NUDT21, CFH, HLA-C, SLC41A2, NSMCE2, TAC4, RABL3, FGB, CSMD1, PHB2, AGER, ALDOC, SHISA2, MYSM1
Column: 41467_2025_67135_MOESM3_ESM.xlsx-Supplementary_Data_2-Supplementary_Data_2

Genes (161): ASGR1, TNXB, IL7R, SERPING1, FN1, NR2C2AP, METTL1, MRRF, KNG1, MESD, KEAP1, CFHR4, CASQ1, C2, CD163, RELB, SHISA2, DES, PCDH8, NCR3, IFT20, TNFAIP1, ZWINT, DPP6, GABARAP, ANXA11, CXCL1, FABP3, RAB6A, CYTH4, LY6G6D, SCGB1D2, HLA-DQA2, PTK2B, HPCAL1, HERC4, APOC2, JUN, NRBF2, TWF2, CRTC3, PDIA5, SDF2, S100A9, ARFGAP1, DIPK1C, EMID1, PPBP, OPTC, HSPA1B, OBP2B, SSR1, PTPN11, APOE, LMAN2, PHB2, KLK14, TAC4, MATN3, BRD2, ATF6B, HPGD, TOM1L2, DFFA, MICB, PF4, NECTIN2, GJD2, GAL3ST1, AIPL1, ECE1, CSMD1, NUDT21, LRIG3, SATB1, TXNRD3, LPIN1, ARL5A, C3orf18, HK1, SIRT1, BTG2, APOA5, BAG6, SERPINA10, MPIG6B, BICD1, SERPINA5, MST1R, RFC4, IER3, IQCF3, DCUN1D2, RAB24, CPD, C5orf46, ICA1, PF4V1, MYSM1, CFHR1, MRPL52, HOMER3, CSF3, THRB, TRAF4, CCNYL1, BRF1, BLOC1S3, AGER, MST1, SPAST, CPA2, HRG, VTN, GAD1, OTUB2, LY6G6C, MCCD1, F13B, F5, MYB, HLA-C, NSMCE2, DNAI1, THPO, LAMA4, FGB, KLKB1, PFKFB4, HSPA1A, IZUMO1, CFB, OMG, CFH, CXCL5, PSMB5, COL28A1, COLEC11, DDX39B, PSMB9, ITIH3, CCNB1IP1, PIPOX, RABL3, S100Z, SERPINA6, BCHE, RIC3, PPARA, TRIB2, DCTN2, UTP6, KLK6, NMRAL1, UBA7, ITIH1, MICA, ECM1, SERPINE2, OTOR, SLC41A2
Column: 41467_2025_67135_MOESM3_ESM.xlsx-Supplementary_Data_2-Unnamed_1

Genes (8): C1R, CFHR5, CEBPE, VARS1, NRBP1, CSTPP1, SULT1E1, FCHSD1
Column: 41467_2025_67135_MOESM3_ESM.xlsx-Supplementary_Data_3-Unnamed_2; 41467_2025_67135_MOESM3_ESM.xlsx-Supplementary_Data_5-Unnamed_2

Genes (170): ATF6B, RIC3, APOC1, HPGD, SLC41A2, CFH, APOC2, HOMER3, HSPA1B, FN1, DCTN2, LBP, THPO, APOA5, DES, SERPINA5, MYSM1, GABARAP, DPP6, SERPINA6, C2, ITIH3, AGER, HLA-DQA2, LPIN1, TXNRD3, ICA1, HK1, MRPL52, NCR3, MATN3, MCCD1, RELB, TOM1L2, ZWINT, OPTC, COL28A1, PHB2, IL7R, IFT20, LMAN2, PFKFB4, CFHR1, NECTIN2, DNAI1, SERPINE2, TAC4, LAMA4, SERPING1, PF4V1, KEAP1, GPX1, CD163, IER3, PCDH8, HERC4, CSMD1, CCNYL1, EMID1, GAL3ST1, CPD, PDIA5, SIRT1, LY6G6D, CFHR4, CYTH4, MST1R, SERPINA10, CPB2, CRTC3, RABL3, HRG, CXCL1, ANXA11, ALDOC, RAB6A, NRBF2, PF4, DIPK1C, AIPL1, F5, S100A9, RFC4, HLA-C, KLK14, SCGB1D2, MRRF, S100Z, PSMB9, NMRAL1, ECM1, TRIB2, CSF3, PPARA, DDX39B, TWF2, PSMB5, PTK2B, ARFGAP1, ECE1, MESD, MYBPC3, CFB, OTUB2, HPCAL1, NR2C2AP, FABP3, C1QC, TRAF4, SHISA2, SATB1, MST1, JUN, OTOR, MICA, IQCF3, CCNB1IP1, CPA2, BRD2, NSMCE2, FGB, DCUN1D2, METTL1, PTPN11, PPBP, KLKB1, LGALS9, UTP6, KNG1, HSPA1A, C3orf18, TNXB, AFM, OBP2B, CXCL5, NUDT21, GJD2, ABO, ARL5A, SSR1, OMG, VTN, MYB, BICD1, CASQ1, C5orf46, APOE, BRF1, DFFA, F13B, SDF2, UBA7, IZUMO1, BAG6, MPIG6B, LRIG3, KLK6, COLEC11, HP, RAB24, GAD1, SPAST, TNFAIP1, PIPOX, BTG2, ASGR1, MICB, THRB, LILRB5, BLOC1S3
Column: 41467_2025_67135_MOESM3_ESM.xlsx-Supplementary_Data_4-Unnamed_1; 41467_2025_67135_MOESM3_ESM.xlsx-Supplementary_Data_6-Unnamed_1

Genes (117): HLA-DQA2, ASGR1, CRTC3, ICA1, SLC41A2, HPGD, C1QC, BRD2, COL28A1, CASQ1, LAMA4, LMAN2, THRB, LGALS9, PFKFB4, SSR1, DCTN2, RIC3, OMG, TAC4, MST1R, KLK6, ANXA11, SHISA2, CFHR1, PTPN11, PIPOX, SERPINA5, CPA2, GAD1, KEAP1, ALDOC, CCNB1IP1, DNAI1, ARFGAP1, NECTIN2, C5orf46, TRAF4, IL7R, S100Z, CSF3, DPP6, PTK2B, ZWINT, UTP6, HOMER3, S100A9, RABL3, LRIG3, MRRF, C3orf18, CXCL1, SDF2, DES, TOM1L2, MYB, SATB1, TNXB, PSMB5, NUDT21, JUN, CSMD1, PCDH8, SIRT1, DIPK1C, PPARA, OBP2B, APOC2, OTOR, RAB24, CFB, CFHR4, AIPL1, FABP3, BICD1, RAB6A, GJD2, CFH, LPIN1, NSMCE2, BTG2, BRF1, MYSM1, DCUN1D2, KLK14, HK1, NMRAL1, CCNYL1, HERC4, MPIG6B, THPO, TRIB2, EMID1, MESD, TXNRD3, GABARAP, HPCAL1, C2, AFM, METTL1, SPAST, MYBPC3, DFFA, FGB, ARL5A, MATN3, TNFAIP1, CPD, CD163, BLOC1S3, IQCF3, ECE1, CYTH4, SCGB1D2, NR2C2AP, GAL3ST1, MRPL52
Column: 41467_2025_67135_MOESM3_ESM.xlsx-Supplementary_Data_7-Unnamed_1

Genes (24): MRRF, GAL3ST1, PCDH8, DCTN2, MYSM1, PTPN11, NUDT21, AIPL1, ITIH3, CFB, CFHR1, SERPINA5, KEAP1, AFM, COL28A1, GABARAP, C2, APOC2, DES, CYTH4, LGALS9, CSF3, FABP3, ASGR1
Column: 41467_2025_67135_MOESM3_ESM.xlsx-Supplementary_Data_8-Supplementary_Data_8

Genes (23): PTPN11, AFM, KLKB1, CFB, MRRF, HSPA1A, GAL3ST1, ITIH3, DDX39B, IZUMO1, FABP3, C2, CPN1, GABARAP, CSF3, AIPL1, PCDH8, COL28A1, APOA5, RFC4, DCTN2, KEAP1, NUDT21
Column: 41467_2025_67135_MOESM3_ESM.xlsx-Supplementary_Data_9-Supplementary_Data_9

Genes (36): CFHR2, C1S, CPA2, C1R, COL28A1, CFHR4, ANXA11, LTA, IL7R, CXCL5, CFB, MPIG6B, KLK14, SIRT1, CXCL1, F13B, RAB6A, DFFA, PPBP, TWF2, PF4, GABARAP, LILRB5, BAG6, ASGR1, CSF3, APOE, HRG, CCL23, PDIA5, ABO, LRIG3, SERPINA9, SERPINE2, OBP2B, KLKB1
Column: 41467_2025_67135_MOESM3_ESM.xlsx-Supplementary_Data_10-Supplementary_Data_10

Genes (19): FABP3, KLKB1, PCDH8, PTPN11, CFB, KEAP1, GABARAP, HSPA1B, DCTN2, AFM, IZUMO1, RFC4, CSF3, C2, GAL3ST1, ITIH3, DDX39B, HSPA1A, NUDT21
Column: 41467_2025_67135_MOESM3_ESM.xlsx-Supplementary_Data_11-Unnamed_1

Genes (5): CSTPP1, APOA5, HSPA1A, LRP4, DDX39B
Column: 41467_2025_67135_MOESM3_ESM.xlsx-Supplementary_Data_13-Unnamed_1; 41467_2025_67135_MOESM3_ESM.xlsx-Supplementary_Data_14-Unnamed_1

Paper: PMC12800284
